Paper: PMC13639276
Gene lists read by software from the paper's tables and supplementary files (Rummagene). Names were converted to human gene symbols, whatever the organism studied; row order is not kept.

Column: v1.xml-TABLE_1-TFs_Regs
Genes (31): AR, BCL6, BRD4, E2F1, EP300, EZH2, FOXO1, FOXO3, GATA3, GATA4, GLI1, HOXA9, IFI16, KDM1A, MBD2, MED12, NCOA3, NFIB, NRIP1, PAX3, PAX7, RB1, RFX5, RNF187, RUNX1, SMARCC1, SOX2, SOX9, STAT3, SUPT5H, TWIST1

Column: v1.xml-TABLE_1-Types
Genes (5): CARM1, PRMT1, PRMT2, PRMT5, PRMT7

Column: v1.xml-TABLE_2-Types
Genes (7): CARM1, MMD, PRMT1, PRMT2, PRMT5, PRMT6, PRMT7
